Paper: PMC12250390
Gene lists read by software from the paper's tables and supplementary files (Rummagene). Names were converted to human gene symbols, whatever the organism studied; row order is not kept.

Column: ijms-26-06338.nxml-Table_2-Gene_Symbol
Genes (16): ACTG1 ACTR2 ANP32A CCL5 CD3E H4C11 H4C12 HLA-DPA1 HNRNPA1 HNRNPA2B1 IL7R IQGAP1 LCK LEF1 PDE7A RPL7A

Column: ijms-26-06338.nxml-Table_3-Gene_Symbol
Genes (26): ABLIM1 CCL5 CD27 CD5 CD74 CFL1 CIITA CRTAP CS DOK2 EMP3 FCMR FXYD5 GNLY HLA-DQA1 HLA-DRA ITFG2 KLRG1 LCK LRRC8C OXA1L PTMA RAC2 RUNX3 TESPA1 TUBA1B
